Gene lists read by software from the paper's tables and supplementary files (Rummagene). Names were converted to human gene symbols, whatever the organism studied; row order is not kept.

Genes (26): CTSO, CARF, TTLL1, BTBD8, ZC3H6, COL3A1, CFAP43, CREBRF, COL14A1, FN1, DNAH6, SLC2A10, KRCC1, AK7, IGF2, LYG1, ABI3BP, ZNF467, KLHL41, PPP1R3C, STC1, LIPG, P4HA1, DNAH1, COL23A1, C1QTNF6
Column: mmc3.xlsx-Sheet1-Figure_S8a_2

Genes (22): ZNF296, TRMT61A, GRWD1, FAM222A, IQCC, CCDC86, DOLK, H2AX, RND1, H2BC21, ZNF408, HRAS, SCNM1, NOXO1, GH1, EGR1, FAM50B, SERTAD1, ZNF256, ZNF416, SF3B4, PRKAR1B
Column: mmc3.xlsx-Sheet1-Figure_S8b_1

Genes (28): TVP23B, ZNF92, SMC6, ZNF184, CSE1L, DKK1, KBTBD8, TTK, FERRY3, CENPU, RIOK2, NFYB, ZNF254, ESCO1, KIF18A, LRRC49, ESF1, ZNF267, WBP4, CLGN, ZNF569, HSP90AA1, TWF1, MNS1, DNTTIP2, RND3, POT1, SGO2
Column: mmc3.xlsx-Sheet1-Figure_S8d_1

Genes (17): DNHD1, LRP1, ADAMTS7, SLIT3, LDLRAD2, HSPG2, ABCA3, SEMA5B, ITGB4, CDK18, PLXNA2, ZNF467, EBF4, DNAH1, ANGPTL8, TNXB, UNC5A
Column: mmc3.xlsx-Sheet1-Figure_S8g

Genes (29): THSD4, ACE, MAPK4, IGF2, MRC2, BRSK1, MST1, PDE4C, LTBP2, MYO15B, ST3GAL3, PPP1R13L, OBSCN, LTBP4, WIPF3, COL23A1, H6PD, SLC12A4, CTF1, PPFIA4, THBS3, DYSF, DUSP8, CD72, PLA2G6, SALL4, CDC42BPG, PLCXD1, ZNF862
Column: mmc3.xlsx-Sheet1-Figure_S8g_1

Genes (11): LINGO2, FHIT, GAS6, CLIP2, ADAMTS16, SLC67A1, SARDH, EFCAB6, FAAH, CDH23, ALOX5
Column: mmc3.xlsx-Sheet1-Figure_S8g_2

Genes (12): SCART1, PRR36, ADAMTSL4, CACNA1C, SLIT1, KCNQ1, AGRN, ADGRB2, PIK3CD, FAM131C, GPR153, CACNA1H
Column: mmc3.xlsx-Sheet1-Figure_S8g_4

Genes (19): MAGOH, RPL36AL, C8orf48, ZMPSTE24, PUS3, PAK1IP1, NAT1, ZNF350, BCCIP, DNAJA1, SCAND3, PDCL3, FASTKD3, PBDC1, KBTBD8, UTP15, CETN2, NDUFAF4, MPHOSPH10
Column: mmc3.xlsx-Sheet1-Figure_S8h_4

Genes (61): PPIF, UTP3, WDR5B, HBB, PHF3, SNAP91, OBSCN, GCNA, SLC7A11, SAMD15, LYST, LAMB2, POLR2J3, CTSO, ACTG1, PDK1, WDR27, C5, GOLGB1, FANK1, COL14A1, CACNA1B, TRMT10C, CFAP69, ATF7IP, RUNDC3A, TYW2, NWD2, H2BC26, CASS4, LRRK2, TMEM121B, INCA1, PPIA, TFPI, VCAN, KCNB1, GLIS3, ERBB4, TMEM41A, PTGIS, GPRC5A, VASN, MAMLD1, SOHLH2, LIPG, SLC17A7, BTBD8, STC1, PYGM, UTP14A, FUT9, LINGO2, FASTKD5, DLG4, ID1, TUBB3, PCF11, RND1, IZUMO4, FN1
Column: mmc5.xlsx-Sheet1-Unnamed_3

Genes (60): UTP3, POLR2J3, TMEM41A, LYST, FN1, WDR5B, PYGM, PPIA, MAMLD1, IZUMO4, SOHLH2, RND1, GOLGB1, TYW2, TUBB3, SLC17A7, FASTKD5, FUT9, KCNB1, LINGO2, PHF3, C5, SLC7A11, CASS4, ATF7IP, GCNA, ERBB4, UTP14A, FANK1, LRRK2, HBB, PTGIS, DLG4, PDK1, ACTG1, GLIS3, VASN, SNAP91, INCA1, TRMT10C, LIPG, NWD2, GPRC5A, RUNDC3A, VCAN, CACNA1B, LAMB2, TMEM121B, TFPI, STC1, PPIF, BTBD8, CFAP69, SAMD15, PCF11, WDR27, H2BC26, OBSCN, COL14A1, CTSO
Column: mmc5.xlsx-Sheet1-Unnamed_4

Paper: PMC12466237
